Paper: PMC7204992
Source: Rummagene, which extracts columns of genes from supplementary tables. Genes are given as human symbols even where the study used another organism, and not in the table's order.

Column: fphar-11-00534.nxml--Gene
Caption: and/or drug targets. Taken together, 17 genes predicted by RNs score are listed in **Table 3**  List of prioritized protein targets with their drug target information and “druggability” featuresADAM10TIMP1EGFMATN3CALUAPLP2ITGAVVCANLGALS1ITGA2ALBPKMMFGE8APOL1ACTN1BST2MSLN
Genes (17): EGF MSLN MATN3 ACTN1 VCAN LGALS1 CALU ALB MFGE8 TIMP1 ITGA2 APOL1 BST2 PKM ITGAV APLP2 ADAM10

Column: DataSheet_1.docx-0-GSE28735_1
Caption: the top 100 Rs values of the DEGs in each dataset are listed in **Table S1**  Click here for additional data file
Genes (100): WDHD1 FABP4 SLC9A2 SULT1C2 KLKB1 RTKN2 HOXB6 GAS2 ERN2 ACADL SLC41A1 RHOF LMO3 BACE1 WDR17 DTL KRT14 IRAK3 SERPINB9 CPB1 ADH1C ACSL5 ACTB PAH FXYD3 FAM3B ANXA2 EPB41L5 SLC30A8 ABCC3 MMP3 MMRN1 GLS2 DCBLD1 IMPA2 PLEK2 STEAP4 LRRC15 AGR2 CCN4 HEPACAM2 CD80 GATM VCL ADAM22 RIC3 SLC2A2 SOX6 CD82 ASB9 GPRC5A PTPRR GJC3 GSTA1 IFI44 KIF14 MYRIP AGMO PEX5L ITGA11 FGF10 RRAS TMEM45B PLAU ITPR3 POSTN CACHD1 MLPH H2BC5 TRIM59 HILPDA C1GALT1 EPHA4 PMEPA1 PYGB APOBEC2 LGALS3 ELF3 ID1 PCDHB5 NFIB CYP3A5 TSPAN1 EGF TCEA3 MTMR7 RASGRF2 TTLL7 ADGRF1 AQP8 HHEX SDC1 LGALS1 FAT1 SH3PXD2B SFTA2 EDNRA GNMT RUNX1 ANO5

Column: DataSheet_1.docx-0-GSE71989_1
Caption: the top 100 Rs values of the DEGs in each dataset are listed in **Table S1**  Click here for additional data file
Genes (91): RFC3 SEL1L COPS7A PEX1 EGF STK39 TSPO ZRSR2 TRIP11 MYBPC3 MPDZ PDLIM3 AK1 STX3 SRRM5 PPIC GNAT1 EML1 TRPC1 SH3PXD2B TGM1 ZNF518A VPS9D1 SUSD6 LLGL1 ITGB3BP RAPGEF2 ARPC1B LMTK1 ITIH2 LPIN2 CD69 ZBTB16 KCNJ5 MNT CMTM7 MAP4K5 DENND4B PYGB LY75 DUOXA1 APC SRPK2 ZNF121 PDLIM1 NAGA PTPRO CA5B TBCB PSG5 CSK NR2E1 NLE1 MGAT2 OASL AP3B2 CD79B S100A13 CPSF4 BST2 MTNR1B PMAIP1 VDR ITGA4 SNX21 PRTG SLCO6A1 POLE4 CD37 HLA-DMB IRS2 FRRS1L ARHGAP27 ACD FOXM1 PCSK2 SERPINI2 TUBA1C UBR5 CCNO BPGM CPSF6 C19orf47 CBR3 SSR4 RHOH C1QB IQCC IL6 FARP2 ID1

Column: DataSheet_1.docx-0-GSE15471_1
Caption: the top 100 Rs values of the DEGs in each dataset are listed in **Table S1**  Click here for additional data file
Genes (96): PYGB MNDA ERO1A OLFML2B IL10RA ITGA2 OXR1 VCX2 MARCKSL1 LGALS1 EPYC GREM1 WDR1 ACTR2 ARL6IP1 DUSP11 ATP6V0C RBX1 DUSP7 BAG2 ARHGEF10 CEACAM7 VCAM1 H2BC5 IFIT1 KCNJ5 CD209 KCNK3 ROR2 HLA-E USP18 MMP17 RBMS1 CIMAP1A GPRC5A EEF1AKMT3 ID1 RAB11A OLFM4 ZG16 SERPINH1 NT5C2 SLC16A5 LARGE1 SLC25A45 SCGB2A1 CD160 AMHR2 CH25H CDKN3 S100A14 ACSM3 BTAF1 RAB21 MT1X RASL11B RALGDS CRELD2 DNAJB6 PROCR CLDND1 SHC1 NEDD4 S100A13 ESRRG SPARC KCNIP2 BST2 GNB5 ARPC2 DSCAM CIB2 MACF1 SVIL FAM216A CCN2 DIP2B PPIA CLDN6 MTMR11 ALAS1 CLIC4 IER3 KLF5 BMPR2 LMTK1 MCM3 PXDN MYH14 CPOX ZKSCAN5 MEST CASP3 GNAL GSK3A PKD2
